Paper: PMC10707108
Gene lists read by software from the paper's tables and supplementary files (Rummagene). Names were converted to human gene symbols, whatever the organism studied; row order is not kept.

Column: ijms-24-16886.nxml--Flow_Cytometry
Caption: remove eventual precipitates. All fluorochrome conjugates and the respective antibody clones are listed in **Table 3**  Antibodies and fluorochrome conjugates used for flow cytometryAntigenCD41CD235aCD105CD45CD36PF4CRPTFHMGB-1Anx5
Genes (7): GYPA, CRP, PTPRC, TF, PF4, ITGA2B, CD36
